Source: Rummagene, which extracts columns of genes from supplementary tables. Genes are given as human symbols even where the study used another organism, and not in the table's order.

Genes (37): AKT1, AKT2, ATG5, BECN1, CASP1, CLDN1, COX4I1, FFAR2, FFAR3, HCAR2, HMOX1, JAK1, JAK2, KEAP1, MAP1LC3B, MAPK14, MAPK8, MAPK9, MTOR, MYD88, NFE2L2, NFKB1, NLRP3, OCLN, PIK3CA, PIK3R1, PRKAA1, PRKAA2, PYCARD, RELA, RPTOR, SIRT1, SOD2, STAT3, TFAM, TJP1, TLR4
Column: 11_2026_2352_MOESM1_ESM.docx-5-Representative_gene

Paper: PMC13546307
